Paper: PMC9797905
Gene lists read by software from the paper's tables and supplementary files (Rummagene). Names were converted to human gene symbols, whatever the organism studied; row order is not kept.

Column: 12063_2022_Article_341.nxml--i_j; 12063_2022_Article_341.nxml--Code; 12063_2022_Article_341.nxml--Unnamed_0
Caption: factor’s row will be highlighted, affected by the cause attributes shown in Appendix, Table **18**  Total relation matrix with threshold valuesF1F2F3F4F5F6F7F8F9F10F11F12F13F14F15F16
Genes (10): F11 F10 F12 F9 F8 F7 F5 F2 F3 ATP5PF
